Paper: PMC12041266 (part 11 of 14)
Source: Rummagene, which extracts columns of genes from supplementary tables. Genes are given as human symbols even where the study used another organism, and not in the table's order.

Column: 41467_2025_59427_MOESM4_ESM.xlsx-FuncAnnoCluster-Unnamed_89
Genes (45): ANXA5, RNF150, CALM1, ZNF518A, ZNF30, FASTKD1, CPLANE2, KLF5, MRPL21, CALM2, MRPL44, KLF15, EGR1, MRPL43, ZHX2, TAPBP, ZNF639, ZNF526, ZFP69, ZNF404, ZBTB9, ZNF407, ZNF480, SGK1, GLI2, PHC1, TUBB4A, ZNF875, OLA1, ZNF808, CDC42BPB, GALK1, SRPK1, ZNF594, ZNF140, POMK, CCT2, TIMM9, FOSL1, PHF5A, PBX2, ZNF592, ZNF425, RNF157, ZNF33B

Column: 41467_2025_59427_MOESM4_ESM.xlsx-FuncAnnoCluster-Unnamed_90
Genes (43): RIOK1, ZNF667, ZFP69, COQ8B, DYRK4, AACS, ZNF644, LSM3, PAICS, ZNF404, OAS3, TEF, HADHB, EDRF1, ZNF140, ZEB1, CAMK2D, ZNF526, ATP5F1E, NFATC1, ZHX3, CSDC2, ING4, STRADB, HEYL, TCF12, UBXN7, ZNF613, MAPK11, ZNF516, FASTKD3, ZNF71, ZNF350, HIPK2, MAP3K13, ZNF471, ZNF181, MRPL44, ZNF599, SPTY2D1, ZNF808, VEZF1, ZNF518A

Column: 41467_2025_59427_MOESM4_ESM.xlsx-FuncAnnoCluster-Unnamed_91
Genes (43): NOVA1, MRPL22, CDK12, FLT1, MRPL53, KLF5, ZNF644, ZNF350, UQCRHL, ZNF775, ZNF404, RNASEL, NR2F2, UTP14A, ZBTB16, ZNF219, ZNF488, ZNF70, ZNF30, SRPK1, SBK1, ZNF700, ZNF595, ZNF33B, ZNF480, ZNF738, ZNF808, BCLAF1, FOXF2, ZNF57, ING2, XXYLT1, OGG1, RIPK4, ZNF529, ZNF639, ZNF514, RPS27L, HADHB, CALM2, ZNF470, TRAF5, CAMKV

Column: 41467_2025_59427_MOESM4_ESM.xlsx-FuncAnnoCluster-Unnamed_92
Genes (44): NOVA2, COL11A2, ZNF470, ZNF516, ZNF229, MRPL39, PNCK, FOS, ZNF385A, NR4A3, MAFF, ZNF644, ZNF514, ZNF30, LSM2, CDK14, MTERF3, ZNF354A, ZNF407, ZNF71, TMEM163, CCT6A, MRPL53, ZNF780B, ADCK2, ENOPH1, MED10, TCF12, ZKSCAN4, BMPR2, MAPK11, RIOK2, BAZ1B, ING2, ZFP69, ZNF594, NFATC4, ZNF883, SMDT1, ZNF32, COPS8, ZEB1, UTP14C, SP6

Column: 41467_2025_59427_MOESM4_ESM.xlsx-FuncAnnoCluster-Unnamed_93
Genes (44): ELOC, HNRNPM, ZNF639, HOXD10, BAZ1A, ZIK1, TANK, NCOA2, ZNF71, FOSL2, TRIM6, ZNF526, MRPS9, ZNF875, SMDT1, RAD51C, KIF1A, ZNF697, RPL14, PSMC1, MAST3, FOS, ZNF613, ZBTB9, SNAI1, TEF, BHLHE40, ZNF514, ZNF780B, ZNF219, SRC, GALK1, XRCC5, ZNF488, ZNF518A, HNRNPA2B1, SBK1, MRPS10, CDK4, ZNF423, ZNF592, ZNF883, ADCK2, MAP3K13

Column: 41467_2025_59427_MOESM4_ESM.xlsx-FuncAnnoCluster-Unnamed_94
Genes (43): RPS27L, COX7C, NFE2L3, SNRNP48, DYRK4, AGO4, USP34, ZNF57, ERBB4, MICALL1, ZNF302, RIOK1, ZNF516, WNK2, ZNF32, ZBTB9, ZNF875, CIC, ZNF599, FLNA, ZNF354A, ZNF780B, CDK14, BCL2, ADCK2, CCT2, MRPS9, PCLO, DYNLL1, TCP1, ZNF850, ZNF71, RELA, ZIK1, ZFP69, ZNF536, CHDH, ZNF738, ZNF761, CAMK4, ZNF350, ZNF404, ZNF30

Column: 41467_2025_59427_MOESM4_ESM.xlsx-FuncAnnoCluster-Unnamed_95
Genes (40): ZNF514, ADCY7, ZNF268, ZNF599, CDKN1A, ZNF485, ZNF850, CDK4, SGK3, TRIM5, ZNF761, FOSL1, ZNF644, ZNF471, ZNF354B, MAFF, MRPL32, ZNF229, CCT2, SNAI1, BAZ1B, OTUD7A, ZNF875, STK17B, MKNK2, PTRH2, ZNF536, SREBF2, ZNF595, ZNF488, ZNF30, PBX2, AGO1, CDK12, CYCS, FLNB, CHDH, ZNF775, RELB, ZHX2

Column: 41467_2025_59427_MOESM4_ESM.xlsx-FuncAnnoCluster-Unnamed_96
Genes (40): RREB1, ZNF883, HNRNPC, NKTR, TNFAIP3, MAP3K10, SP6, ZNF195, ZNF594, ZNF30, MAPK4, NFATC1, SP9, MICU2, AGO2, CDK14, RNF150, DDB2, FLT1, TANK, ZNF229, ZEB1, STRADB, ZNF468, BBC3, ZNF480, ZNF599, ZIK1, ZNF613, ZNF485, ZNF354B, ZNF780B, CAMK4, KLF10, ZNF121, HOXD4, PTRH2, HLA-DQB1, WNK2, KIFC3

Column: 41467_2025_59427_MOESM4_ESM.xlsx-FuncAnnoCluster-Unnamed_97
Genes (40): ZNF875, ZNF468, ADCY6, RIPK4, KLF12, ZNF354A, MRRF, PPIL3, GNL3, ZNF775, MRPL42, LHX4, HNRNPA2B1, ZNF592, ZC3H10, ZNF599, BMPR2, RIOK2, STK17B, ZSWIM4, SGK1, ZIK1, MICU2, VEZF1, FARSB, ZNF121, GTF2IRD1, NR2F2, KRAS, PABPC4, ZNF595, PAK4, BRD4, ZNF496, ZNF488, ZNF470, ZNF485, POMK, PPARGC1A, SNAI1

Column: 41467_2025_59427_MOESM4_ESM.xlsx-FuncAnnoCluster-Unnamed_98
Genes (41): MRRF, REPIN1, MAP3K10, HOXD8, ZNF57, ZNF300, ZNF354A, ZNF121, BAZ1B, ZNF493, CSNK1A1, MAP1LC3B, TOP2B, HNRNPD, HOXD9, HOXD4, NCOR2, LMAN1, ZNF536, ZNF599, ZNF594, WNK2, ZNF350, ZNF850, RBMX, ZNF480, ANXA1, ZNF595, TCF12, ECHS1, ZIK1, ZSWIM5, CALM1, RNASEL, H1-0, RIOK1, ZNF100, RPL19, MAST3, ZHX2, ZNF761

Column: 41467_2025_59427_MOESM4_ESM.xlsx-FuncAnnoCluster-Unnamed_99
Genes (36): ZNF354B, ZNF485, ZNF595, ZKSCAN1, ZNF251, PNCK, ZNF350, MICALL1, ARNT2, RCOR2, FOS, ZNF850, KSR1, H1-3, MBD3, MOCS2, ZNF697, HK1, RNF130, ZNF775, POMK, NSA2, VEZF1, OAT, AKAP10, CDC42BPG, CDK12, FOXA2, ZEB1, MPHOSPH10, ZNF506, ZNF480, CALM2, RAD51C, ZNF471, ZHX3

Column: 41467_2025_59427_MOESM4_ESM.xlsx-FuncAnnoCluster-Unnamed_100
Genes (37): HOXD9, ZNF266, TCF12, ZNF195, PPHLN1, ZNF470, MRPS35, ZNF57, ZNF100, PIK3C2B, HSPA14, ECHS1, CENPU, ZNF229, ZNF594, MAP3K10, MAP3K13, ZNF850, RPS20, KLF13, KLF10, TCP1, RAB5A, SP9, ZEB1, ZC3H10, BNC2, DIRAS1, ZNF471, TP73, IMMP2L, LIMK1, FOXB1, PLA2G4B, ZNF639, KCND3, NFATC4

Column: 41467_2025_59427_MOESM4_ESM.xlsx-FuncAnnoCluster-Unnamed_101
Genes (31): ZNF43, ZNF516, ZNF639, ZNF121, AKAP10, ZNF470, ZNF468, ZNF354B, HOXD8, SMAD2, COQ8B, PSMA1, MRPS31, USP45, BAZ1A, SGK3, ZNF592, MRPL40, ZNF195, RPL22L1, PCGF6, ZNF480, ADCY7, CDK14, PAWR, OLA1, ZNF460, ZNF496, ZNF518A, FOSL2, CDC42BPB

Column: 41467_2025_59427_MOESM4_ESM.xlsx-FuncAnnoCluster-Unnamed_102
Genes (33): ZNF516, KIFC3, KLF12, PTRH2, H1-2, BAZ1B, ZNF57, ZNF100, BAZ1A, VEZF1, HNRNPC, ZNF493, C1QBP, NFYA, HIPK2, AACS, MRPS35, ZNF44, RIPK4, CDK12, SMAD4, ZNF514, TP73, RNF130, EEF2K, HOXD10, ADCY6, ZNF350, ZNF460, REPIN1, ZHX2, MRPL58, ZNF470

Column: 41467_2025_59427_MOESM4_ESM.xlsx-FuncAnnoCluster-Unnamed_103
Genes (35): TUBA1B, NR1H2, ZNF251, UTP4, ZBTB9, PAPSS2, MAPK11, BAZ1B, ZNF506, ZNF496, ZHX3, HUNK, ZBTB42, ZNF100, ZNF780B, PDHB, FLVCR1, NFYB, ZNF514, RELA, CAMKV, ZNF471, SGK1, KLF13, ZNF140, RAPGEF1, SRC, RBMX, MRPS31, GLI2, DYNLL1, MAP3K13, ZNF460, KLF15, ZNF57

Column: 41467_2025_59427_MOESM4_ESM.xlsx-FuncAnnoCluster-Unnamed_104
Genes (31): ZNF480, BNC2, CDK14, SBK1, ZNF592, RNASEL, COX5B, NR1H2, SRSF1, FOSL1, ZEB1, PCGF6, SREBF2, DYNLL1, ZNF808, ZNF518A, RELB, ZNF229, ZNF181, ZNF195, MTERF3, RPL26L1, PLA2G4A, MESP1, RIOK2, TRMT1, ZNF780B, CCT8, MRPL58, ZNF875, MRPS22

Column: 41467_2025_59427_MOESM4_ESM.xlsx-FuncAnnoCluster-Unnamed_105
Genes (34): BAZ1B, RELA, PNCK, ZBTB45, ZNF529, STAT3, RIOK1, ZNF599, ZNF460, CSRNP1, PDHB, ZNF875, GNL3, CAMK4, RPS24, BAZ1A, BRPF3, KIF1A, SF3B6, CCT5, WDR12, TGFBR2, DEF8, MMP15, PET117, VEZF1, MIDEAS, ZNF470, MRPS23, H1-4, ZNF468, ZNF33B, PURA, ZNF639

Column: 41467_2025_59427_MOESM4_ESM.xlsx-FuncAnnoCluster-Unnamed_106
Genes (32): TRMT1, H2AC20, TUBB4A, ZNF43, ZNF100, ZNF70, MTERF2, ZNF33B, PAK4, TIMM23, ZNF595, DMRT3, CUX1, HSPD1, HLA-DMA, REPIN1, BAZ1B, RAC1, COX5B, ZNF516, NCOR2, ZNF407, ZNF599, ZNF493, STK17B, MED28, PSTK, HSPA14, ZNF518A, ZNF57, ALDH1A3, PXDN

Column: 41467_2025_59427_MOESM4_ESM.xlsx-FuncAnnoCluster-Unnamed_107
Genes (33): ETNK1, PET117, RIOK1, NSA2, ADAT2, ZNF514, ZNF71, DYNC1H1, HLA-DMB, MRPS21, ADCY7, ZNF460, HIPK2, ZNF780B, IGF2, ZNF33B, ZNF526, KLF15, ZNF594, ZNF595, PDPR, ZNF599, ZNF44, NCOR2, ILKAP, CHDH, ZNF57, SPTY2D1, ZNF251, GBX1, DEF8, ZNF30, ZNF506

Column: 41467_2025_59427_MOESM4_ESM.xlsx-FuncAnnoCluster-Unnamed_108
Genes (31): GLI2, ZNF500, ZNF70, ZNF875, ZNF219, BCLAF1, ZNF594, MSS51, KSR1, TEFM, MRPL47, ZNF33B, PXDN, ZNF780B, HSPD1, CCT2, HLA-DQB1, ZEB1, ADCY6, ZNF181, POMK, HEYL, HNRNPD, ZNF506, ZNF404, ZNF43, CSNK1A1, ZNF350, ZNF468, ZNF229, NFXL1

Column: 41467_2025_59427_MOESM4_ESM.xlsx-FuncAnnoCluster-Unnamed_109
Genes (32): SNAI1, ZNF71, PHF5A, ATP5PF, FOXN3, ZNF592, RAPGEF1, ZNF100, PSMC1, ZNF808, ZNF875, ZNF468, STRADB, PDPR, PAPSS2, COQ8B, TTLL7, ZNF229, KIN, ZNF599, ZNF639, ZNF471, RIPK4, NMNAT2, ZNF44, ZNF644, SGK3, ZNF33B, ZNF460, ZNF595, ZNF613, PLAAT3

Column: 41467_2025_59427_MOESM4_ESM.xlsx-FuncAnnoCluster-Unnamed_110
Genes (32): CCT8, ZNF195, ZNF592, ZNF350, TEFM, ZNF594, ZEB1, ZNF516, ZNF70, HIPK2, ZNF697, ARNT2, SMAD6, ZNF595, ZNF468, ZNF100, ZNF219, ZNF488, SGK1, HOXD4, MRPL48, RPL14, COL3A1, HUNK, ZNF529, ZNF354A, ZNF599, ZNF181, ZNF71, TRMT10C, GLI2, RIPK4

Column: 41467_2025_59427_MOESM4_ESM.xlsx-FuncAnnoCluster-Unnamed_111
Genes (33): DYNLL1, ZNF594, BAZ1B, ZNF471, ZNF71, ZNF460, CCT5, KLF2, PET100, RNASEL, RFWD3, ZNF407, ZNF354A, ZNF595, ATP5PF, ZNF100, ZNF70, NOL7, ZNF697, NFKB2, H3C10, ZNF592, ZNF808, ZNF470, ZNF331, ZNF514, TTLL7, CAMK2D, ZNF780B, GTF2IRD1, ZNF385A, FOXB1, RRAS2

Column: 41467_2025_59427_MOESM4_ESM.xlsx-FuncAnnoCluster-Unnamed_112
Genes (29): FLNA, ZNF471, MLXIPL, ZNF181, MDH2, ZNF850, ZNF518A, GNL2, YWHAZ, ZNF780B, ZNF599, ZNF697, ZNF195, COQ10B, PAK4, ZNF71, ZNF526, ZNF33B, PDXK, ZNF738, ZNF883, CCNT2, ANKRD1, TRMT10C, ZNF594, ZNF460, HOXD9, GARS1, ZNF219

Column: 41467_2025_59427_MOESM4_ESM.xlsx-FuncAnnoCluster-Unnamed_113
Genes (32): FOXA2, FLNB, ZIK1, ZNF592, ZNF470, BAZ1B, PET100, ZNF595, AADAT, SPTY2D1, ZYX, YEATS2, ZNF33B, ZNF350, ZNF195, ELOC, REPIN1, ZNF219, MRPL43, KIF26A, USP16, ZNF354B, TGFBR2, NFYA, ZNF181, RFWD3, HOXD8, HJURP, KLF5, ZNF875, ZNF404, DYNC1H1

Column: 41467_2025_59427_MOESM4_ESM.xlsx-FuncAnnoCluster-Unnamed_114
Genes (29): BCLAF1, ZNF697, SGK3, TP73, ZBTB45, ZNF594, ZNF599, NFYB, ZNF471, ZNF761, ZNF354B, BHLHE40, NKTR, RHOC, ZBTB21, ZNF644, ZBTB42, SOD2, PNCK, ZNF613, ZNF219, STK17B, PML, CIC, MRPL44, ZNF70, MDH2, ZNF350, CSNK1A1

Column: 41467_2025_59427_MOESM4_ESM.xlsx-FuncAnnoCluster-Unnamed_115
Genes (28): ZNF354A, SLX4, PSMC1, ZNF485, ATN1, GNL3, ZNF30, AADAT, ZNF488, SGK1, REPIN1, ZNF33B, ZNF331, ZNF71, ZNF595, ZYX, TMEM177, ZNF470, BRD4, ZNF506, ATP5F1C, ZNF518A, NMNAT2, ZIK1, ZNF496, HPGD, RNASEL, NR1H2

Column: 41467_2025_59427_MOESM4_ESM.xlsx-FuncAnnoCluster-Unnamed_116
Genes (29): ZNF518A, KLLN, ZNF219, ZNF697, PRPS2, TRIT1, ZNF506, STAT3, TIMM9, RORA, ETNK1, HIPK2, ZNF229, HADHB, RPL19, HNRNPD, ZNF471, ZNF385A, SRC, ZBTB45, ZNF738, KLF10, ZNF485, ZBTB42, SOD2, ZNF573, ZNF594, RHOB, CUX1

Column: 41467_2025_59427_MOESM4_ESM.xlsx-FuncAnnoCluster-Unnamed_117
Genes (30): ZNF883, SREBF1, ZNF592, ZNF518A, USP11, ZNF613, ZNF571, ZNF350, UQCRHL, REPIN1, DMRT3, MESP1, ZNF468, ATP5F1C, MRPL53, PARK7, TTLL7, ZNF229, CAMK2D, EXOSC9, ZNF219, KIF26B, ZNF536, SPTY2D1, ZNF121, COL11A2, ZNF850, MBD3, ZNF331, RAD51C

Column: 41467_2025_59427_MOESM4_ESM.xlsx-FuncAnnoCluster-Unnamed_118
Genes (30): ZNF229, ZNF573, CENPU, ZNF500, PDXK, ZBTB45, ZNF853, WARS2, ZNF350, GARS1, TRIT1, HEYL, EIF4ENIF1, ZIK1, TSC22D4, CSRNP1, CAMK4, ZNF518A, TCP1, ZNF613, ZNF471, RPE, ZNF468, GTF2IRD1, KLF12, HOXD10, ZBTB21, ZSCAN9, ZNF354B, MRPL50

Column: 41467_2025_59427_MOESM4_ESM.xlsx-FuncAnnoCluster-Unnamed_119
Genes (29): COQ8B, HSD17B4, UQCRHL, NUDT9, SGK3, ZNF354A, RPS27L, RORA, SALL1, ZNF496, ZNF506, RNF19B, PCGF6, ZNF100, HDDC2, PNCK, ZNF121, ZNF195, TOP2B, REPIN1, MRPS9, BCLAF1, ZNF70, KIF26A, RPL14, ZNF470, ZHX2, ZNF500, ZNF761

Column: 41467_2025_59427_MOESM4_ESM.xlsx-FuncAnnoCluster-Unnamed_120
Genes (28): HMGN5, RORA, ZNF100, ZNF571, RAD51C, ZNF518A, GBX1, ZNF470, ADCY7, ZNF485, ALDH4A1, HDAC8, SGMS1, ZNF229, KIFC3, CARF, TRIP13, ZNF493, ZHX3, CCT8, FOXD2, STK17B, WARS2, ZNF219, ZNF697, ZNF460, ZNF850, ZNF506

Column: 41467_2025_59427_MOESM4_ESM.xlsx-FuncAnnoCluster-Unnamed_121
Genes (27): ZNF181, FOXQ1, GARS1, NUDT9, HSD17B8, ZNF229, ZNF354A, KLF10, ZNF468, SRC, TANK, ZNF850, SGK1, ZNF354B, ZHX2, XIAP, ZNF251, ZBTB42, PTRH2, PSMC1, KLF13, UTP4, SALL1, HSPA1A, ITGA2B, EXOSC3, SALL2

Column: 41467_2025_59427_MOESM4_ESM.xlsx-FuncAnnoCluster-Unnamed_122
Genes (27): CCT5, ZNF43, RPS27L, ZFP30, ZNF500, ZBTB21, MICU3, ADCY6, ZNF468, ETNK1, ATP8A2, POPDC3, BNC2, ZNF697, ALDH4A1, ZHX3, ZNF33B, NR1H2, ZNF121, ZNF518A, SALL2, ZNF480, ZNF354B, PTS, PAPSS2, HOXA10, SSBP1

Column: 41467_2025_59427_MOESM4_ESM.xlsx-FuncAnnoCluster-Unnamed_123
Genes (27): ZFP30, RNF19B, MICU2, GARS1, SLIRP, ERBB4, ZBTB45, ZNF500, KLF5, RNASEL, ZNF100, ZNF44, NMNAT2, TAF9B, ZNF70, KIF26B, FOXA2, ZNF480, SESN2, LDB1, KLF12, NKTR, VEZF1, PEBP1, FSTL4, TANK, SALL1

Column: 41467_2025_59427_MOESM4_ESM.xlsx-FuncAnnoCluster-Unnamed_124
Genes (24): WDR12, LMAN1, MKNK2, SALL2, TCF12, REPIN1, ZNF71, MACROD1, BRD4, GLI2, ZNF70, PNCK, CITED2, SALL3, ZHX2, ZNF100, ZNF57, YARS2, SGK1, ZNF460, CAMK4, ZNF354B, SSBP1, PLOD3

Column: 41467_2025_59427_MOESM4_ESM.xlsx-FuncAnnoCluster-Unnamed_125
Genes (26): ZNF326, COQ8B, SLIRP, ZNF331, FOS, MAPK4, ZHX3, HIPK2, MBD3, TUBD1, STK10, ZNF506, TSNAX, ZFP30, ZNF808, ZNF181, ALOX5, SLX4, KLF15, OGG1, MRRF, PPP1CC, SLC39A6, ZNF71, ZNF738, ZNF460

Column: 41467_2025_59427_MOESM4_ESM.xlsx-FuncAnnoCluster-Unnamed_126
Genes (23): ZNF181, CIRSR, ATF7IP2, ZNF229, ZNF219, TRIP13, PAK4, BAZ1A, HELB, SALL3, MICALL1, MBD3, SALL1, ZEB1, ZNF569, KLF13, CIC, ZNF738, ZNF33B, RNASEL, ZNF100, HSPA14, ZNF573

Column: 41467_2025_59427_MOESM4_ESM.xlsx-FuncAnnoCluster-Unnamed_127
Genes (25): ZNF613, ZNF229, KIF5A, BAZ1B, AOC3, ZNF488, ZNF83, ZNF480, ZNF639, CDKN2D, HMGN2, CENPU, ZNF70, ZNF468, ADCY7, ZNF219, KLF2, ZNF571, ZNF43, HSPA1A, ZNF326, RANBP1, SALL2, MYCBP, CENPI

Column: 41467_2025_59427_MOESM4_ESM.xlsx-FuncAnnoCluster-Unnamed_128
Genes (26): ZNF568, TIGD1, ATP8A2, TOMM40, ZNF57, NARS2, CENPU, ZNF44, ZSWIM4, PCGF6, PSMC1, ZNF500, ZNF566, ZNF33B, ZNF468, VEZF1, ADCY6, ZNF853, ZNF638, ZNF71, ZFP30, ZSCAN9, ZNF613, CSNK1A1, AOC2, ZNF84

Column: 41467_2025_59427_MOESM4_ESM.xlsx-FuncAnnoCluster-Unnamed_129
Genes (25): PEBP1, ZNF516, SALL3, PCGF6, RNF130, ZSWIM4, ZBTB21, GTF2I, ZNF57, SREBF2, CDC42BPG, NEK3, OAT, KLF5, ZNF460, SLC39A8, ZNF85, ZNF354A, GNAI1, ZNF219, MDH2, ZNF100, ZNF697, AFF3, H3-3A

Column: 41467_2025_59427_MOESM4_ESM.xlsx-FuncAnnoCluster-Unnamed_130
Genes (23): UTP4, NPM1, ZNF514, PAPSS2, YARS2, KLF15, ZNF460, ZNF613, RORA, ZNF331, CSNK1A1, ZNF697, ZSWIM5, ZNF569, ZNF70, ZIK1, ZNF566, PIAS4, LIMK1, NCOR2, ING4, ECHS1, MAP3K9

Column: 41467_2025_59427_MOESM4_ESM.xlsx-FuncAnnoCluster-Unnamed_131
Genes (25): ZNF326, ZNF850, STK10, ZNF568, ZNF780B, NR1H2, CDC42BPB, ZEB1, CARF, ZNF460, ZNF71, CCT8, ZNF684, PNISR, PSKH1, MRPS35, ZNF853, RNF130, TOX3, ZNF181, CDC42BPG, MARCHF3, ZNF808, ZNF485, CCNT2

Column: 41467_2025_59427_MOESM4_ESM.xlsx-FuncAnnoCluster-Unnamed_132
Genes (23): STAT3, ZNF100, KGD4, ZNF738, ZNF639, ING2, IRS1, UTP4, FOXQ1, CCT5, HELB, CDKL2, ZNF354B, CDC42BPB, SREBF1, ZNF875, ZNF354A, KLF2, RPS7, HIPK2, ZNF568, ZNF320, ZEB1

Column: 41467_2025_59427_MOESM4_ESM.xlsx-FuncAnnoCluster-Unnamed_133
Genes (24): TIMM9, ZNF780B, NELL1, NEK3, PCGF6, HOXA10, ZNF599, ZNF219, LBH, CDKL5, ZBTB38, PIAS4, HJURP, KIF5A, HIPK2, ZNF681, AOC3, GTF2H5, ZNF638, ZNF121, ZNF697, CAVIN1, PAK4, ZNF33B

Column: 41467_2025_59427_MOESM4_ESM.xlsx-FuncAnnoCluster-Unnamed_134
Genes (24): DYNC1H1, ZNF613, UBE2E1, MAPK11, SALL1, FOXD2, PLEKHA2, ZNF440, ZNF599, MRPS31, ZBTB21, ZNF516, HIPK2, ZNF850, HFM1, PCGF6, ZNF566, ZNF529, NARS2, ALDH4A1, ZNF595, ZNF460, ZBTB38, KLF5

Column: 41467_2025_59427_MOESM4_ESM.xlsx-FuncAnnoCluster-Unnamed_135
Genes (23): ZNF404, ZNF594, ATN1, AOC2, NUDT15, ZNF354B, MITF, NR1H2, ZNF33B, CSNK1A1, ZHX2, ZNF595, PFKL, NEK3, RARS1, THOC1, MRPL58, ZNF853, ZNF514, MAPK11, ZNF70, SALL2, MYLIP

Column: 41467_2025_59427_MOESM4_ESM.xlsx-FuncAnnoCluster-Unnamed_136
Genes (23): ZNF780B, HIC1, MALSU1, HEYL, MYBL2, ZHX3, ZNF354A, SBK1, PFKL, ZNF460, LIG1, ZNF71, ZFP30, NMNAT2, ZNF594, TRMT1, HIPK2, NUFIP1, MUL1, MAP3K9, RORA, NUDT13, ZNF681

Column: 41467_2025_59427_MOESM4_ESM.xlsx-FuncAnnoCluster-Unnamed_137
Genes (23): DHRS7, SALL3, ZBTB38, MATK, MITF, SEPTIN9, ZNF697, ZNF70, CAMK4, ZNF738, DEF8, PARK7, ZNF91, ZNF33B, ZNF592, NR1H2, ZNF684, ZNF471, TCF12, ZNF875, PSKH1, COX5B, LRRFIP1

Column: 41467_2025_59427_MOESM4_ESM.xlsx-FuncAnnoCluster-Unnamed_138
Genes (22): ZNF488, STK17B, MAF, HSD17B8, GTF2I, FOS, ZNF354B, MIS18A, TICAM1, LMTK3, ZNF599, ZNF350, SBK1, ZNF219, TUBB4A, PHF5A, EIF4ENIF1, ZNF33B, TRMT1, GTF3A, ZNF83, ZNF320

Column: 41467_2025_59427_MOESM4_ESM.xlsx-FuncAnnoCluster-Unnamed_139
Genes (22): RAB11A, ZNF57, CDKL2, DEF8, ZNF471, ZNF675, ZNF70, ETNK1, HIC1, PET117, HNRNPA2B1, MUL1, UBE2E1, ZIK1, ZNF595, ZNF613, ZNF71, CAMK4, ZNF440, ZNF470, SALL1, ZNF84

Column: 41467_2025_59427_MOESM4_ESM.xlsx-FuncAnnoCluster-Unnamed_140
Genes (22): ZNF793, ZNF594, ZNF71, SREBF2, DYRK1A, HIC1, STK17B, ZNF219, KIAA1958, ZNF518A, HMGN5, ZNF761, ZNF85, STYXL1, SULF1, MYLIP, ZNF195, POMK, HIPK2, CDKL5, ZNF853, SAP30

Column: 41467_2025_59427_MOESM4_ESM.xlsx-FuncAnnoCluster-Unnamed_141
Genes (20): ZNF470, ZNF485, ZNF681, NUFIP1, RFWD3, MAF, SAP30, ZNF569, COQ8B, DLX2, ZNF354A, TTLL7, HOXD10, TUBB4A, DDB2, SALL2, ZNF697, LMTK2, HFM1, RIDA

Column: 41467_2025_59427_MOESM4_ESM.xlsx-FuncAnnoCluster-Unnamed_142
Genes (21): RELA, CDK5R2, ZBTB42, RARS1, ZNF568, ZNF219, PNPLA6, ZNF592, ZFP30, NCOR2, GARS1, NCOA2, ZNF331, ZNF33B, RBX1, LIG4, ZBTB38, PGRMC1, NUCLEOLIN, FOXO1, ZNF697

Column: 41467_2025_59427_MOESM4_ESM.xlsx-FuncAnnoCluster-Unnamed_143
Genes (22): PDPR, ZNF573, TOMM5, TCEA1, SESN2, H4C12, LIG1, TOX3, KIF26A, RELB, ADAT2, CRAT, GLIS1, ZNF350, ZNF518A, ZNF354B, ZNF480, GTF3A, ZNF558, ZNF566, DYRK1B, CDKN3

Column: 41467_2025_59427_MOESM4_ESM.xlsx-FuncAnnoCluster-Unnamed_144
Genes (19): ZBTB45, GTF2I, MUL1, TTLL7, ZNF354B, ANAPC4, PURA, MACROD1, GLIS2, STK17B, ZNF471, GLRX2, BCL2L2-PABPN1, ADAM8, ZNF571, MATK, MAT1A, ZNF354A, KIN

Column: 41467_2025_59427_MOESM4_ESM.xlsx-FuncAnnoCluster-Unnamed_145
Genes (19): ZNF429, ZNF557, CUX1, ERH, LMTK3, ZNF697, BAZ1A, CCNT2, REPIN1, TEFM, ATP11A, ZNF684, PSMC1, RAD51C, ZNF326, COL3A1, ZNF195, HIC1, MPHOSPH6

Column: 41467_2025_59427_MOESM4_ESM.xlsx-FuncAnnoCluster-Unnamed_146
Genes (18): UBE2E1, ZNF470, ATP5PF, ZNF320, GBX1, ERN1, ZNF70, ZNF799, ETNK1, ZNF331, SAP30, RAD54L2, ZNF667, CIRSR, ZEB1, ZNF354B, ZNF57, ZBTB21

Column: 41467_2025_59427_MOESM4_ESM.xlsx-FuncAnnoCluster-Unnamed_147
Genes (19): TIMMDC1, HMGN2, DYRK1A, SRSF6, ZNF229, SLFN13, ZBTB42, KIF26B, CCNT2, PHF5A, ZNF558, TLE4, ZKSCAN4, SFPQ, ZNF331, ATN1, ZNF506, ZNF780B, UTRN

Column: 41467_2025_59427_MOESM4_ESM.xlsx-FuncAnnoCluster-Unnamed_148
Genes (19): CAMK4, ZNF71, LMTK2, ZNF518A, ZNF599, ZNF573, SNRPC, ZNF440, ZNF557, ZNF229, ZNF566, ZNF423, ZNF468, TFDP2, RORA, TRMT10C, ZSCAN9, SRSF7, SHPK

Column: 41467_2025_59427_MOESM4_ESM.xlsx-FuncAnnoCluster-Unnamed_149
Genes (19): SETBP1, SCN8A, ZBTB45, GTF2I, ZNF100, ZNF595, RFWD3, ZNF468, ZNF302, FOXQ1, ZNF571, ZNF433, ATP5PD, HJURP, LIG4, ZNF799, ENY2, ZNF681, COQ8B

Column: 41467_2025_59427_MOESM4_ESM.xlsx-FuncAnnoCluster-Unnamed_150
Genes (19): ZNF594, TRIP13, CMPK1, BLM, ZBTB38, NKX6-1, ZNF516, SALL1, ZNF219, PIAS4, ZSCAN9, PET100, REPIN1, SRSF7, ZBTB21, DYRK1B, NPTXR, ZNF500, ARNT2

Column: 41467_2025_59427_MOESM4_ESM.xlsx-FuncAnnoCluster-Unnamed_151
Genes (18): TLE4, ZBTB21, ATN1, KHDRBS3, ZNF300, HSPA1A, HMGN5, ZNF100, ZNF514, CAVIN1, ZNF433, FOXB1, TSSK6, ZNF471, MITF, MAT1A, ZNF675, CYP20A1

Column: 41467_2025_59427_MOESM4_ESM.xlsx-FuncAnnoCluster-Unnamed_152
Genes (18): ROR1, ZKSCAN1, NOTCH1, DGKH, ZNF592, CWC25, RAB3B, ATP11A, RNF19B, ZNF506, PNISR, ZNF460, MDH2, ZNF780B, HIC1, ZYX, PCGF6, SALL2

Column: 41467_2025_59427_MOESM4_ESM.xlsx-FuncAnnoCluster-Unnamed_153
Genes (18): AGRN, ZBTB18, RAD54L2, ZFP30, AADAT, MYLIP, RORA, ATP8A2, ZNF350, ZNF875, ZNF181, ZNF793, MAF, VRK3, ZNF460, TTF1, KMT2A, ZNF229

Column: 41467_2025_59427_MOESM4_ESM.xlsx-FuncAnnoCluster-Unnamed_154
Genes (18): DGKH, USP8, NFYA, BLM, G0S2, RAB3A, JADE2, GTF2F2, ZNF470, SMAD2, CUL3, KLF2, ZNF697, ZNF558, EIF4ENIF1, ZNF599, ZNF468, SALL3

Column: 41467_2025_59427_MOESM4_ESM.xlsx-FuncAnnoCluster-Unnamed_155
Genes (19): SALL1, DOT1L, TLE2, PEBP1, ZBTB17, GMPR, ZNF500, HMGN5, NFYB, ZNF557, ZNF569, L3MBTL4, ZNF33B, BRSK1, COX6C, ERN1, INSIG1, KMT2A, PLCD4

Column: 41467_2025_59427_MOESM4_ESM.xlsx-FuncAnnoCluster-Unnamed_156
Genes (19): ZNF326, NUCB2, RPS7, KMT2B, TNFRSF11A, KLF5, ZNF100, PFKFB4, SALL1, ATP5F1C, TNKS, SLFN13, SALL2, ZNF518A, YARS2, SMAD4, STAT3, ZNF799, AHDC1

Column: 41467_2025_59427_MOESM4_ESM.xlsx-FuncAnnoCluster-Unnamed_157
Genes (18): ZNF70, SPTY2D1, ZBTB38, ATP5F1E, LMX1B, ZNF568, ZBTB16, DMRT3, GPATCH2L, PKMYT1, ZFP30, ZNF331, ARHGAP35, ITGB3BP, GLO1, SHPK, ZNF460, BLM

Column: 41467_2025_59427_MOESM4_ESM.xlsx-FuncAnnoCluster-Unnamed_158
Genes (19): ZNF573, ZNF595, MACROH2A1, ZNF181, PHF21A, STK10, UBE2E1, ZNF71, ZNF433, SCN8A, TARBP1, BASP1, CIRSR, NFKB2, HOXD10, PFKFB3, NUDT9, SALL3, KMT2B

Column: 41467_2025_59427_MOESM4_ESM.xlsx-FuncAnnoCluster-Unnamed_159
Genes (18): MAP3K9, ZNF83, CACNA1B, CEBPB, ZNF219, VEGFA, HDDC2, THOC1, ZNF675, HELB, ZNF84, PHF21A, KLF2, RELA, ALDH4A1, GLIS1, MLXIPL, CMPK1

Column: 41467_2025_59427_MOESM4_ESM.xlsx-FuncAnnoCluster-Unnamed_160
Genes (18): GARS1, ZNF33B, MACROD1, HMBOX1, ZNF571, PHF21A, ZNF84, MUL1, NR4A3, RELB, MYCBP, KIF5A, AK5, ZNF613, ZNF566, TSSK6, PHF21B, ZNF793

Column: 41467_2025_59427_MOESM4_ESM.xlsx-FuncAnnoCluster-Unnamed_161
Genes (18): ROR1, KLF5, ZNF350, GLIS2, ZNF853, STK4, TLX3, LYRM4, ZNF684, GLIS1, MITF, ORC6, ZNF85, DLX2, HEYL, ZNF326, NARS2, ATP8A2

Column: 41467_2025_59427_MOESM4_ESM.xlsx-FuncAnnoCluster-Unnamed_162
Genes (17): FOXO1, PHF21B, TICAM1, ZNF70, ZNF569, NEK3, PURA, ATXN1, CIRSR, ZNF354A, ITGA2B, MAFF, RAD54L2, STK36, DDX60, GTF2I, ZNF471

Column: 41467_2025_59427_MOESM4_ESM.xlsx-FuncAnnoCluster-Unnamed_163
Genes (18): BCLAF1, BHLHE40, COQ8B, ZNF566, DGKH, ZNF71, ZNF429, GLIS2, ZNF697, GLIS1, MAP3K9, ZNF326, ZNF320, ZNF195, HNRNPDL, HIC1, ZBTB21, PKMYT1

Column: 41467_2025_59427_MOESM4_ESM.xlsx-FuncAnnoCluster-Unnamed_164
Genes (19): PSKH1, BRSK1, GTF2I, GUCA1B, ZNF568, NFE2L3, GLIS2, SMYD2, CUX1, ZNF470, CRAT, ZNF219, ZNF354A, PIAS4, MBIP, IRAK1, ZNF850, SAP30, ZNF429

Column: 41467_2025_59427_MOESM4_ESM.xlsx-FuncAnnoCluster-Unnamed_165
Genes (19): TGFBRAP1, ZNF354B, ZNF697, RNF19B, RAB2A, GRK5, TOMM5, MAF, GBX1, ZNF566, ZNF425, SMYD2, SP6, ZNF613, ZNF429, PIAS4, TLE4, SMN2, PFKFB4

Column: 41467_2025_59427_MOESM4_ESM.xlsx-FuncAnnoCluster-Unnamed_166
Genes (17): FOXA2, ZNF684, TAF9, BRIX1, ZNF536, TOMM6, ZNF229, ZNF425, NUCLEOLIN, ZNF440, PLOD3, CDKL2, PNISR, STK36, ZNF667, ZNF853, BLM

Column: 41467_2025_59427_MOESM4_ESM.xlsx-FuncAnnoCluster-Unnamed_167
Genes (16): RORA, PFKFB3, RPS7, ZNF775, ZNF667, ZNF681, ZNF320, ZKSCAN4, ZNF354B, MTCH2, H3C10, SPTY2D1, ZNF354A, H4C12, CDKL5, IRAK2

Column: 41467_2025_59427_MOESM4_ESM.xlsx-FuncAnnoCluster-Unnamed_168
Genes (17): NPR2, ZNF468, ZNF697, ZNF423, SP9, HFM1, ZNF302, RELA, NDUFA12, STK38, TPPP, CDH7, ZBTB38, NANOS1, ZNF331, TSSK6, TLE2

Column: 41467_2025_59427_MOESM4_ESM.xlsx-FuncAnnoCluster-Unnamed_169
Genes (17): PIAS4, THOC1, ZKSCAN4, ZNF573, ZNF302, ZKSCAN1, TAF1D, TSNAX, PPP1CC, CACNA1B, NDUFA10, ANAPC4, PGK1, THRA, ZNF850, ZBTB38, RARS1

Column: 41467_2025_59427_MOESM4_ESM.xlsx-FuncAnnoCluster-Unnamed_170
Genes (18): ZNF440, SALL1, ERH, ZNF354B, NKX6-1, PARK7, NPTX2, ZBTB18, THOC1, MBD3, SIX2, AK5, ZNF571, POLR2A, ZNF423, LMO7, RIPK1, LIG1

Column: 41467_2025_59427_MOESM4_ESM.xlsx-FuncAnnoCluster-Unnamed_171
Genes (17): ZBTB17, STK4, CCNT2, MYLIP, SAP30, ZNF100, ZNF300, KIF3C, SALL2, MATK, ZKSCAN1, DYRK1A, RAD54L2, ZNF506, ZNF526, YARS2, ZNF302

Column: 41467_2025_59427_MOESM4_ESM.xlsx-FuncAnnoCluster-Unnamed_172
Genes (16): ARNT2, DDX60, CHTOP, ATXN1L, PPP1CC, ZFP30, MARK4, MAF, DRD4, MYBL2, GTF3A, LMTK3, ZKSCAN1, ZNF681, SRSF6, ZSCAN9

Column: 41467_2025_59427_MOESM4_ESM.xlsx-FuncAnnoCluster-Unnamed_173
Genes (16): NUCLEOLIN, NPTXR, ZNF300, ZBTB38, RGS2, UBE2E1, PKMYT1, VARS1, FOXB1, ZNF644, SALL3, MITF, NOP16, ZBTB18, ZNF229, ZBTB21

Column: 41467_2025_59427_MOESM4_ESM.xlsx-FuncAnnoCluster-Unnamed_174
Genes (16): IRAK1, DYRK1A, LRRFIP1, RORA, GTF3A, NFKB2, ZNF468, MAP7D1, MTRF1, ZNF569, GTF2F2, SRSF7, ZBTB18, MAP2K6, H2BC7, SMAD2

Column: 41467_2025_59427_MOESM4_ESM.xlsx-FuncAnnoCluster-Unnamed_175
Genes (16): CMPK1, LMTK2, HSPA9, ZBTB17, SMAD4, ZNF326, CENPW, ENY2, FAM162A, HIC1, ZNF500, JADE2, MUL1, ZNF883, GRK5, GNL3L

Column: 41467_2025_59427_MOESM4_ESM.xlsx-FuncAnnoCluster-Unnamed_176
Genes (16): LIG4, HIC1, ANAPC4, YEATS2, CARF, KDM6A, BRPF3, ZNF568, ZNF460, SRSF10, TLE6, STK36, NFXL1, UBE2F, MPC1, BLM

Column: 41467_2025_59427_MOESM4_ESM.xlsx-FuncAnnoCluster-Unnamed_177
Genes (15): IRAK2, FANCL, CHCHD7, KHDRBS3, ERH, UBE2B, ZNF862, NACA, FOXQ1, NEK3, FOXN3, ZNF761, NFYA, DYRK1B, SAP30

Column: 41467_2025_59427_MOESM4_ESM.xlsx-FuncAnnoCluster-Unnamed_178
Genes (16): HOXA10, MTA3, MAT1A, ARPC3, STK38, ZNF566, RAD54L2, NARS2, RBX1, NFKB2, ZBTB16, H2BC5, KDM6B, MORF4L1, NOTCH1, HSPA4

Column: 41467_2025_59427_MOESM4_ESM.xlsx-FuncAnnoCluster-Unnamed_179
Genes (17): NFYB, MAF, ZNF775, ATP11A, KLF10, SALL1, BRD4, ACSF3, ZZEF1, ZFP69, PPIG, MLXIPL, KMT2A, NUDT15, PGK1, ZNF91, SLC25A40

Column: 41467_2025_59427_MOESM4_ESM.xlsx-FuncAnnoCluster-Unnamed_180
Genes (15): KLF12, HOOK2, VRK3, NUDT13, TCFL5, ZNF558, SRSF6, TNKS, ZFP69, MCM7, SALL2, CNOT7, RIPK1, CHCHD1, NR1H2

Column: 41467_2025_59427_MOESM4_ESM.xlsx-FuncAnnoCluster-Unnamed_181
Genes (16): ERN1, ZNF100, KIF3C, ZCCHC8, ZNF557, STAT3, BNC2, CDK4, SP6, CUL3, PIR, NUDT13, ZNF684, NR4A3, KLF13, ZFP30

Column: 41467_2025_59427_MOESM4_ESM.xlsx-FuncAnnoCluster-Unnamed_182
Genes (16): PLEKHM1, TMEM14C, H2BC4, ARNT2, INSIG1, SALL3, SLFN13, ZCCHC7, UBE2T, ZNF799, FHL1, SP6, DNMT3A, MARK4, TLX3, ZNF320

Column: 41467_2025_59427_MOESM4_ESM.xlsx-FuncAnnoCluster-Unnamed_183
Genes (17): UTRN, KMT2B, UBE2N, ACOT13, ZNF83, RAB36, VARS1, ZNF460, PIAS4, ZNF536, KLF15, PLEKHM1, MAFF, DMRT3, ZNF433, RESF1, ENY2

Column: 41467_2025_59427_MOESM4_ESM.xlsx-FuncAnnoCluster-Unnamed_184
Genes (17): MUL1, BLM, LHX4, BHLHE40, MAP3K10, ZNF440, GPATCH2L, SUMO1, UTP4, ELF4, SNRPC, ZNF675, ZNF536, SHPK, MAP2K6, HIPK2, ZNF84

Column: 41467_2025_59427_MOESM4_ESM.xlsx-FuncAnnoCluster-Unnamed_185
Genes (17): NFYA, SDHD, ZNF433, ZNF33B, ZNF775, KHDRBS3, ZNF569, SCN8A, MYLIP, HSPA9, ZNF639, ZNF529, LHX4, MACROH2A1, NFE2L3, ZNF793, MAP3K13

Column: 41467_2025_59427_MOESM4_ESM.xlsx-FuncAnnoCluster-Unnamed_186
Genes (17): SP9, ZNF775, SRSF7, SP6, UBE2F, ZNF681, SUMO2, EEF1A2, ZNF568, PHF21A, UBE2K, NFYB, KMT2A, ENY2, HEYL, TICAM1, ZNF516

Column: 41467_2025_59427_MOESM4_ESM.xlsx-FuncAnnoCluster-Unnamed_187
Genes (17): PHF5A, GPD2, ZNF536, FOXO1, DNMT3B, GALK1, ZNF514, CMPK1, KMT2B, UBE2B, ZNF566, CPM, ZNF675, CNBP, DLX2, MAP3K13, ZBTB38

Column: 41467_2025_59427_MOESM4_ESM.xlsx-FuncAnnoCluster-Unnamed_188
Genes (17): IRF5, DGKH, ABCD4, LHX4, COX19, TSSK6, SP9, GTF3A, ZNF644, HSPA4, BNC2, ZNF70, ZNF181, KHDRBS3, SLC9A1, HMGN1, GPATCH2L

Column: 41467_2025_59427_MOESM4_ESM.xlsx-FuncAnnoCluster-Unnamed_189
Genes (17): HDAC4, ZNF71, STAT3, MACROH2A1, ACSF3, ZNF793, ZNF684, ZNF775, NOTCH1, HMBOX1, BMPR2, MUL1, DYRK4, FHL1, ROR1, COX16, ZNF761

Column: 41467_2025_59427_MOESM4_ESM.xlsx-FuncAnnoCluster-Unnamed_190
Genes (17): DST, PHF21A, UQCRB, ORC6, HOOK2, ZCCHC8, RAD54L2, KMT2A, ZNF320, ATP11A, HDAC5, BMPR2, DMRT3, APIP, DAGLA, SP9, ZNF219

Column: 41467_2025_59427_MOESM4_ESM.xlsx-FuncAnnoCluster-Unnamed_191
Genes (17): PML, RAI1, PIAS4, TCEA1, ZCCHC7, KMT2B, ZC3H6, THRA, CDK4, DGKH, HSP90AB1, DNMT3A, COX17, CEBPB, ATXN1, BNC2, HIC1

Column: 41467_2025_59427_MOESM4_ESM.xlsx-FuncAnnoCluster-Unnamed_192
Genes (17): HIGD1A, ZNF33B, ZNF529, KMT2A, FLT1, HNRNPDL, FHIT, HMBOX1, ADAMTS2, GNAZ, UBE2T, ZNF440, ZNF195, ZNF354A, FHL1, ZNF639, SAP30

Column: 41467_2025_59427_MOESM4_ESM.xlsx-FuncAnnoCluster-Unnamed_193
Genes (17): ZNF71, APIP, ORC3, UBE2N, ZNF529, ZNF697, ZNF681, SIX2, ZNF638, BRSK1, ORC6, MCM7, CEBPE, FHIT, RBX1, PHF21A, KMT2B

Column: 41467_2025_59427_MOESM4_ESM.xlsx-FuncAnnoCluster-Unnamed_194
Genes (16): PFKFB4, ZNF516, FOXO1, NUCB2, MITF, ZBTB42, ZNF738, ZNF407, MAST3, UQCRH, HNRNPDL, MAP3K10, STK38, ZNF526, TSSK6, ZC3H6

Column: 41467_2025_59427_MOESM4_ESM.xlsx-FuncAnnoCluster-Unnamed_195
Genes (17): ZCCHC9, MBIP, RCC1L, CALD1, ZNF526, ZBTB45, FOXA2, ZNF219, ZNF404, SNRPA1, MAP3K13, ZNF558, DDX42, BLM, GLIS1, PPP6C, HIC1

Column: 41467_2025_59427_MOESM4_ESM.xlsx-FuncAnnoCluster-Unnamed_196
Genes (17): DNMT3B, GLIS2, UBE2K, MYBL2, RO60, PFKFB3, TMEM242, DTX1, RP9, ZNF506, MBIP, CENPS, ZNF91, ADAM8, SMN2, CHD5, ASXL2

Column: 41467_2025_59427_MOESM4_ESM.xlsx-FuncAnnoCluster-Unnamed_197
Genes (17): NPR2, ZNF557, DTX2, SMN2, TBX20, TCEA1, ZNF404, MAF, ATP5MK, CHD1, SBNO2, GALK1, ZNF529, ZNF644, NSRP1, ZNF354B, BRIX1

Column: 41467_2025_59427_MOESM4_ESM.xlsx-FuncAnnoCluster-Unnamed_198
Genes (17): ZNF613, ABCD4, NAE1, HMBOX1, ZNF644, HK1, ZNF799, CACNA1B, LRRFIP1, BRIX1, MXI1, ZNF526, AHDC1, THEM4, ZNF331, DTX4, ZNF558

Column: 41467_2025_59427_MOESM4_ESM.xlsx-FuncAnnoCluster-Unnamed_199
Genes (16): ZNF557, PIK3C2B, AK5, DYRK4, NUP35, MCM2, LLPH, RASGRP2, E2F2, UTRN, ZNF883, NDUFV2, ZNF573, ZKSCAN4, ATXN1, DNMT3B
